Source: Rummagene, which extracts columns of genes from supplementary tables. Genes are given as human symbols even where the study used another organism, and not in the table's order.

Genes (1332): TACC3, TMEM184A, NASP, DBNDD1, CYSLTR1, IL2RB, HMGCLL1, DOK6, NFXL1, SPG11, CENPF, ALOX5AP, VAV2, GTSE1, AGRN, TAF15, NTMT2, ESYT3, BRPF3, CA9, PIK3C2G, SERTM1, CEP128, MRRF, BOK, LPCAT2, NRXN1, OSBPL6, LMBRD1, GPATCH1, FBXL7, INPP5F, PRR11, GRIK2, GRPR, DNAJC13, WDR43, MIS18BP1, INSIG2, FSD1L, ELL2, SIPA1, TLR4, TANGO2, DAAM2, TAF4B, TUBGCP3, FAM171A1, MIIP, NCAPH2, NIT2, CPEB4, TRIT1, SPI1, FGF23, PTN, DNAJC9, TOPBP1, MAP7, KIF24, PIK3IP1, POLR3B, RFC5, LGI2, TEX2, NCAPD2, LIPG, CDC7, HMOX2, CEP135, LMOD3, PDGFA, ALDH5A1, ERCC4, SMARCB1, KDF1, GPSM2, CX3CL1, DDX47, GPR21, VAMP7, SYT12, TRPM3, G2E3, ARHGEF39, PKNOX2, UGCG, SLC44A5, RANBP1, TMEM231, KLF15, PRKG2, SSH2, OLFML2B, MBP, B4GALNT3, RALGPS2, BSPRY, DPH7, KCNH5, AIG1, SCRN1, MAP1LC3C, MED12L, L3MBTL2, STMN1, RBM24, KLHDC3, CDH5, NUP210, AURKA, BRCA1, ARHGAP24, CENPH, ATP11C, CCNA2, ITGA9, ADAMTS9, BTBD8, ETS1, ARL3, ENDOG, PNPLA7, SNCAIP, FABP7, CYBB, ORAI2, PDZRN3, MOV10L1, TTK, AKR1D1, KRT18, GLDC, PRELP, CBX5, OARD1, ARHGAP21, FGF9, IGF2BP3, DUT, HEY1, CORO2B, KCNK12, HOMER2, TXLNB, SMIM5, CYP19A1, KCNK17, PTPRC, LRRC1, ZNF451, JPH1, TESC, LRFN5, FIGNL1, WNT6, CHAF1B, NCAPG, MYBL2, HES4, ORAI1, EIF5B, NBL1, RECQL5, GYPC, SGO1, MKRN2, COL9A3, FBLN7, CLTCL1, UBC, RAD54L, SLAIN1, HAUS3, SLC12A7, SLF1, MRPL19, CNGA1, PDGFC, CHSY3, SLC25A42, CKAP2L, NT5C3A, GYG2, HJURP, TUBGCP6, PLK1, NUP43, MACIR, INTS7, OXLD1, CHD1L, KIF21A, RNF2, MCAM, ADAMTS8, UTP20, GJA3, COL14A1, CBFA2T3, SLIT3, MPZL3, AQP3, RFX3, NECAB1, NDC80, PCGF6, SNX3, MASTL, GRIN3A, CBY1, DBX2, MRPS5, DNAJC5, DDX59, NDUFA12, SHROOM3, DUSP14, WNT5B, CCDC77, BBS12, RAP1GDS1, SEPTIN7, SOX13, LAPTM5, ZCCHC17, STOX2, PAPOLG, KLHL18, SVIL, CEP41, RAD51B, SH3YL1, NR0B1, GASK1B, PDE3A, GRIP1, EMX2, FGF20, NRTN, ARNT2, SLC7A2, NCOA4, TP53BP1, IRF6, RNF122, DCTD, NCAPG2, LMO2, TRIM63, SMIM3, CHAF1A, FBLN2, REEP4, CKS1B, CENPK, TOP2A, LTA4H, PDZD8, MET, PLCH1, GALNT14, GREB1, NRAP, TBC1D1, SLC26A2, PPM1H, TRAP1, KLHL8, CASKIN2, MAD1L1, TTLL4, MAPK10, AGR2, KSR2, ASPH, NMRK2, SACS, AGPAT3, MTA3, USPL1, GLMN, ANKLE1, LGR5, MOB2, CIP2A, ARHGAP44, PEX12, TICRR, IHH, LRCH1, PRPSAP1, DNAJC6, RAVER2, FREM2, NOTCH2, ANKRD16, RFC3, BLM, TOX3, DIPK2B, ZPLD1, VWF, HPCAL4, HDAC10, SHTN1, JCAD, C1orf35, GABRE, PREX2, PLAT, MPP4, POLR1D, CARMIL3, POP5, FLAD1, PDE6C, SMOC2, SLC10A4, CUX2, ENTREP2, UBE2C, PXYLP1, PPP1R3C, TOX2, IFNG, CLSPN, HOXA10, SUV39H1, PAWR, TENT4A, COLGALT2, SEPTIN9, NEIL3, DECR2, NKAIN4, RTN4R, PGAP1, DEPTOR, STXBP3, THYN1, SLC6A2, PNPO, PKN1, HAUS1, AMPD3, CAPRIN2, PUM3, TRIM71, CNOT6L, HEYL, HES1, ALG8, RUFY1, TMEM123, MED11, PTPN3, MPHOSPH8, ZMYND19, CALR3, IDH2, RASSF6, RASA3, FGB, GIGYF2, ANAPC1, ITGA11, PAFAH2, MRPS10, HAUS8, TRPM5, ACKR4, CIT, PER3, BMP2K, TAF1B, PYGO1, IPO8, DIS3, KIF14, STIL, HPSE, SPDL1, SNN, PPEF1, LRRC42, GRID1, PTGFR, CDH1, MPHOSPH10, PHYH, TCEA2, TEC, HIC2, PPIP5K2, SRPK2, PCNT, NKAIN3, ALS2, ST3GAL5, FOXP4, PDGFB, NEMP2, GPER1, KCNJ15, FST, ANKRD28, RBPJL, TMOD2, CNDP2, MBOAT2, RAB32, WEE1, LIX1, EEPD1, NKIRAS1, SH3RF3, BRCA2, MBLAC2, LCMT1, TRIM45, VASN, VWA2, HOXA4, NAPEPLD, CCDC88C, FGF1, AP2A2, KIF4A, NCAPH, TEKT1, SFXN4, MPDZ, NUP50, TUT7, GRIP2, RAB27A, C1QC, XK, SMIM18, NPRL2, ZNF277, MIMS1, ELAC2, C8orf88, GAS2L3, TPPP, ADH5, FANCC, ECT2, KIAA0753, ZNF518A, RACGAP1, SLC22A4, PM20D1, DTX3L, BORA, CCNB2, NEIL2, ITIH5, CDCP1, LIN9, CDCA3, CEP43, DMTN, DAPP1, IL17REL, ENTPD1, KIF23, PRRG3, PCSK5, GLT1D1, B3GALT5, DRC11, SGPL1, DGAT2, NANOS1, DAAM1, SAG, NUP58, GINS1, COLEC10, SMC2, SFXN2, BUB1B, MYH11, RAB19, TENT5C, NFIB, DEPDC1, KIF11, TGM2, TMEM106C, PBK, RAD51, DGLUCY, SNX24, NEDD4L, CENPU, EFHC2, STK31, DPH5, KCNS3, DUS2, DCX, KCNIP1, CRYM, FAM13B, CPM, CA10, SCML2, EEF2K, WNT4, AKTIP, ESRP2, ZSWIM7, MRPL39, TBC1D14, TERF2, TMEM174, TXNDC5, ORC5, LRRC52, SNTA1, TMEM86A, HMCN1, RPP40, MLLT3, GAB2, MAD2L1BP, CNDP1, CYP21A2, ERI2, HYLS1, KDM4C, MIPOL1, SH3TC1, S1PR3, MTMR14, PLK3, SCD5, AGTRAP, MCM2, MAD2L2, CD3E, OVCH2, CCSAP, TSEN15, MYOT, RANGAP1, ORC1, NAB1, TRAPPC2L, IQUB, DIAPH3, PCBD1, NUFIP1, HYCC1, ZW10, YBX3, SYT14, PGCKA1, AK3, IQGAP3, HECW1, TMEM184C, CCNA1, FAM43A, SLX4IP, DTWD2, PTPRE, DYNLT3, E2F8, KCNH4, EMB, MTFR2, PKIA, MRM1, MYH10, MAPKBP1, FOXM1, IFT22, PLEKHA7, MKNK1, SNX5, NUF2, FARP2, MBD3, SERPINE2, SLC66A3, CD9, FSD1, SYTL1, RTKN2, SLCO1A2, SLC5A1, USP44, NDUFB4, ASPM, HERC2, DLGAP4, ATP2B4, MAL2, DGKZ, CADPS2, MMS22L, FOCAD, BPIFC, NME5, CDK1, ZP2, UBE2QL1, EZR, MUTYH, ALPK3, CENPE, RET, COPS7B, TIPIN, USP43, TNIP3, RNF180, BBS9, LSM14B, CFAP161, AKAP17A, LYAR, SNX22, RBPMS2, PPFIBP2, CC2D2A, CFAP100, INHBB, UNG, GPR139, FOXI2, PIK3AP1, PRDM4, AKAP1, LIN7A, RSL1D1, HNMT, EFTUD2, RASAL2, FMNL1, RBBP8, FIRRM, SLC37A2, RPAP2, LANCL1, MC5R, TK1, TIAM1, ARL10, VRK1, NCAPD3, DTHD1, MIEF2, SYPL1, SNRPD1, CDH23, E2F7, BARD1, MALL, TSPAN2, CDC20, NCALD, ZNF507, BUB3, DOP1A, CTNND2, PRIM2, CPNE8, ST8SIA5, GPC1, BLTP2, IGSF11, RIPPLY3, KCNF1, POLR3F, TMEM47, BEND4, AOX1, HTRA3, FAM180B, NUDT1, TMEM120B, FANCB, OSBPL2, MTMR7, BMP6, LGI1, SCLT1, GPAT2, SLC35F4, SNAP23, TBXT, CHLSN, TSSC4, MYH7, SH3GLB2, SFT2D2, FAM163B, GABRA5, MYO6, RALY, MED14, ARFGAP1, GCNT1, TMPRSS2, RAB26, MCCC2, COMMD4, LAMA1, COL4A1, TRAF5, IFT74, TRMT9B, CNOT10, GPR157, NEK5, GPR149, LIMD2, EXO1, SCCPDH, KNSTRN, PDIA2, CDKN3, TNFRSF19, PLPP1, GRIN2B, ZUP1, C1QTNF6, PLPPR4, ZNF518B, SINHCAF, AMOTL1, SERPINI1, E2F6, STEAP4, IL1RAPL1, RAPH1, OBI1, ARMC3, CABP1, KIF2C, PLPPR3, SGK3, KATNA1, RABL3, TFB1M, MSH2, C14orf132, SUOX, CTNNAL1, SLC35G1, ST13, RPAIN, AMN, NDRG3, TM7SF3, XKR8, MYBL1, ZDHHC21, FANCF, PSMC3IP, STN1, MMEL1, MEIS1, FBXO15, AKR1A1, IL1RAPL2, SEH1L, IYD, THEMIS, SPDYA, POLQ, WDR90, DTYMK, PIF1, RAD52, FEN1, DDX11, RPGRIP1L, C3orf70, SUPT7L, HEXD, MYCL, STRBP, ERCC6L, SFR1, GFAP, CYYR1, CCDC40, DUSP26, NT5DC2, LMNB2, GNG13, MCM3, CDC23, ERG, DZANK1, RGN, LYN, HAT1, CREB3L1, PYGB, CTBP2, UBE3D, MAN1A1, NYAP2, POLR3E, SHISA9, PPIC, PDZK1IP1, RERGL, LY86, SELENOO, TSKU, ZNF831, C2CD2, SOSTDC1, FGF16, GNB5, DCLK1, RBPJ, GPR142, SASS6, LLGL1, NUP93, FAAH, SEPTIN11, HPRT1, GCNT2, MGME1, ZP4, SKA3, FAM76B, DENR, KIF18B, CHTF8, IFT81, FAM20A, PRKAR1B, SMAP2, NEK1, PGM2L1, ARHGEF28, PRNP, ZC3H12B, DTL, B3GNT2, RAP2A, ANKS1B, PDE6D, STBD1, MCM6, RNF157, B3GNT5, EGF, CUBN, ATP9B, UTP23, SYNDIG1, GNB1L, RND2, PTTG1IP, RRM2, SLC2A9, EIF4ENIF1, UBIAD1, MTSS1, CD2AP, SLC9A9, SPATS2L, ERLIN1, ENPP4, SHCBP1, CHST9, DNM1, FSTL1, POLR2B, CFAP70, DOCK9, ATG10, MAPK9, TNFAIP8, E2F1, ERBB4, NUSAP1, CEP83, GABRG3, SNX2, SLC15A1, CLDN2, COL13A1, TFDP1, ZNF827, MISO1, PIGO, ITGB3BP, FERRY3, FAM174A, MRE11, CDCA7L, PARPBP, IFT52, FAAP24, IMPACT, R3HDM1, LMO3, ACOT12, DLGAP5, NEDD4, PARD6G, LGALS8, MYB, SNAPC5, SNX1, PRKDC, CENPP, TLNRD1, TRIP13, RBM38, SCN3B, NBEAL2, GPX8, PTPRQ, KYAT3, ARRDC1, CCNF, MYOCD, NMI, SRD5A1, DNA2, RTTN, NGFR, SHKBP1, RAD23B, SDK1, FASTKD1, CSF3R, ENG, NEO1, SEMA6B, GALNT17, CABIN1, RCAN2, ROGDI, SH3GL3, ATAD5, TLL1, IARS1, CACHD1, HOOK2, KDM2B, FBXO39, TDRD1, KLHL41, CPSF4, PAXIP1, RPA4, REXO5, DOCK10, RGS5, FKBP3, CENPI, GRIK4, MFSD1, PRR14L, TADA2A, CENPW, MTHFD1, DENND6A, YWHAH, CD164L2, CD164, SDC4, TH, TBCK, BIRC5, UACA, ARHGDIB, COQ2, PLXNC1, FILIP1, ABCA4, ORC6, TNFAIP2, KCNAB1, HAUS6, CHMP7, COMMD3, ILDR1, CEP57, REV1, RHNO1, RBP3, JAG2, SPC25, NR3C2, MECOM, GNG10, DEF6, MCM9, CCDC66, KIT, AMH, BACH2, FANCA, ATR, POFUT3, LRRCC1, TMEM108, BARX2, SALL4, ADAMTS6, MPZL2, CIAO1, BUB1, ZC3H7B, SGK2, CACNA1G, PATJ, FETUB, KCTD14, OSBPL1A, ESRP1, CENPM, ZRANB3, H2AZ1, TERB1, CARHSP1, LRMDA, DSCC1, FSIP1, IGF2, FOXP2, NIPAL1, PLAC8, USP28, CENPT, AREG, RAD21, HADHB, GSDME, MCTP2, NXPH2, GEN1, TEKT2, GJC2, DCAF5, DSN1, MEAF6, ARID3A, GATA4, NOL7, RPF2, CXXC5, MELK, GSE1, DENND5B, RIPPLY2, GFPT2, GDA, KIF18A, TTC27, CEP85, TNFSF10, EXD1, ANK3, SRCIN1, GABRD, SEPSECS, NDE1, C1QTNF4, ESCO2, GPRC5C, RFC4, CTHRC1, CKS2, RALB, CPLANE1, FAM162A, WT1, DACH2, MAP1B, KCNG1, OPN3, PPP1R3B, FAM169A, SVEP1, UHRF1, CCPG1, HTR1E, LSM6, VPS35, ST3GAL6, CDK2, ST6GALNAC2, NPM2, XCR1, GIN1, OGFR, ADCK1, CDC45, TSEN54, FMO3, TDO2, BICD1, IFT172, ZNF512, CDH20, ZDHHC23, TGS1, RCSD1, PRAG1, KCNA10, UBE2T, CASS4, CNR1, CLRN1, LINGO2, PABPN1L, CDT1, CPAP, KPNA2, SYT10, TP73, BTC, TTC7B, AGPAT4, CALD1, UCK2, HSF2BP, LARP7, NTF3, SFRP1, PGBD5, ST3GAL1, CDH15, IL20RA, NUP107, PRPH, SALL1, ACTC1, FBXO3, HMMR, GALNT1, KRT19, RELL1, MGRN1, GUCA1B, TDRD6, TMLHE, DSEL, ELAVL2, NWD2, TNFSF11, SEMA4D, MCM4, ASTN2, PALD1, PKD2L2, VAC14, OVOL2, MDK, ETV5, MGST3, PPP1R14C, NDC1, RIF1, GALNT16, CD82, CNTN6, GSTO1, FHL2, CCNO, CDC6, GALR1, ANGPTL1, RFC1, ARPC5L, TIMELESS, CNTLN, PAK1, NUP37, OGDHL, MERTK, SIDT1, TPX2, UTP25, MIS18A, ATPAF2, DHRS11, RAB5C, CAMK4, COLEC11, CPNE1, NOTCH1, TERF1, MCPH1, CP, PTPRB, IL31RA, BTBD6, CLDN1, WNT5A, ANO1, DEPDC1B, MAPKAPK5, FEV, RBM46, CUEDC2, PTPRR, ANAPC5, KCNN1, ANLN, CMTM6, TRRAP, MAD2L1, S1PR1, RGS11, TTC39A, PAQR8, TSPAN32, CENPQ, CDC20B, SLC36A1, RNF38, FNDC4, RRM1, FANCL, WDHD1, FRMD4B, LIG1, TRAIP, SECISBP2, SMC4, ZFAND6, LPAR4, FANCG, PPP1R17, DDO, NFX1, SERTAD4, NFRKB, POLA1, ESPL1, TRPV1, CORO2A, LPIN1, CDC25A, CENPN, FAH, FBXO5, CCNE1, AAAS, SF3A2, NGEF, LZTS1, WIPF1, CKAP2, TRPT1, DDX55, NRARP, PREX1, FBN2, FIS1, HOXB2, AKAP11, ADGRG6, CDR2, ARL9, ELMOD1, DRC1, EPN3, ALDH9A1, CYSLTR2, SLC30A2, ARRDC4, ZNF385B, MCM10, SRMS, PPP1R21, EPCAM, SLC29A1, KIF15, PRICKLE1, ATP8A2, PKIB, DCK, PATL2, MED8, GABRP, FSHB, YTHDC2, NEK2, WNT10A, SYNE2, GALNS, KCNV1, AQP4, CCNB3, SNX14, CTH, GLT8D2, CEP55, ASAP2, TRMT13, MSH6, CCNI2, CARF, SOX17, CDKL5, SNX30, ALDH1A2, POLE, TRIB2, OSBPL3, TMEM132C, LAMA4, GNAL, SEMA3D, MCM5, DISP3, TIPE1, POLR3H, EDN3, BRDT, CENPL, PHKA2
Column: 41467_2021_27800_MOESM7_ESM.xlsx-Supplementary_Data_4-Unnamed_1
Caption: signature genes for GCs that exhibited expression changes across the three stages (Supplementary Data **4**)  Supplementary Data 4

Genes (838): TRHDE, KCNT1, RPS19, INHBA, HOMER1, SEMA4G, MMP23B, RPL4, ARL8A, NR5A2, PLPPR1, ZHX3, PPM1J, C1QTNF5, NDST1, PPP4R4, COL1A2, IGFBP3, TRPC3, SOX5, SDC2, RPL24, RPS8, GCNT4, WDR72, DMRT2, LRRTM1, CLSTN2, SLC26A7, COXFA4, AHCYL2, TRPC7, RDH11, PDLIM4, KCNQ1, OPA3, LURAP1L, GTPBP2, PMEPA1, SMCO4, TOMM7, UNC13B, SLC7A10, RAPGEF5, TMTC2, TF, PRKAR2A, PTS, KIAA0513, TRIM24, UBA52, RPL7A, FBXO4, BANF1, DNAAF11, LTBP2, VWC2L, SUSD1, NBEA, VEGFA, APOH, DHRS3, MSMO1, RGMB, ACLY, SLC35D1, LRATD1, PIEZO2, DBNDD2, AK5, NR3C1, ANKDD1A, GLIS3, CREG2, EFCAB5, P2RY6, EXT1, HECTD4, OSGIN2, PRKN, PPM1E, ADGRG5, PIK3R1, MT-ND6, LMTK1, RPL14, SMARCC1, KANK4, FBLN1, SHISA3, SYNC, CYP2R1, SCARB1, RNLS, WDFY3, RPS7, PLEKHS1, DUSP28, UBE2E2, MICOS13, PHLPP1, HSPD1, KLHL23, AMIGO2, CUL2, CCDC112, ICOS, MYLIP, FBLN5, SRL, ZNF536, PIP5K1B, SLC5A5, TCEANC, ARHGEF17, MGAT2, MACF1, HHIP, ZSWIM8, CDH11, AGRP, HCRT, RERG, SPMIP7, ARG2, P2RX2, SNX18, SGK1, COLEC12, ABCC8, RPL18A, GALNT11, OTOL1, NDFIP2, SCPEP1, HERPUD1, MTR, NR5A1, FAIM, GRAMD2B, MPC1, RHBDL3, TXLNG, ISCA2, RPS24, LMBR1L, WSCD2, TTC9, TMED8, REEP5, ITPK1, DENND2A, RAD23A, VSNL1, ZC2HC1C, NECTIN1, TBXAS1, ROS1, PPP1CB, KCNH2, PHACTR3, CLUL1, TPT1, AIFM2, CSMD2, DHDH, FUCA2, TSPAN13, LYPD6, DENND2B, DPYSL4, PFKFB3, KIRREL1, FSTL4, SLC1A6, NCAM1, GNE, FGF12, FOXO6, SYNDIG1L, CHAC2, RPS6, B3GALT1, MEF2C, RPL8, SLCO3A1, CCBE1, ATXN1, RPLP0, SLC9A5, ABCA5, AP3B1, RPRM, MAST2, FKBP10, NDUFB1, DHCR24, RPS20, IGFBP2, PLEKHF2, GRM7, GRIA3, FNDC3B, ITM2C, SKP2, RPS15A, SCMH1, NONO, ESRRG, STON2, TMBIM6, NCEH1, FAU, EPHA3, TTF1, PLEKHG1, CENPO, VASH1, SDF2, SEC14L1, TBC1D30, SGCD, RASGRF2, DRC7, INSYN2A, CCDC102A, FABP6, MAP2, EEF1B2, PDZRN4, SBK1, ASXL1, ATP6V1G1, NCAM2, SLC24A5, SSR1, KCNQ3, C11orf91, MASP1, RIBC2, PPP3CB, ERLEC1, HTR7, CFTR, C1QTNF8, STARD4, FUCA1, AACS, SDF2L1, ABCC9, ANKRD44, DOK4, CRIP2, SOX6, UNC5C, GSTK1, RPL23A, GDE1, DDHD2, SC5D, GRK5, VSTM2B, KCTD1, IGF1R, NHERF2, STAMBPL1, AR, MLKL, DDOST, C1QTNF2, TBPL1, CMSS1, SDK2, NCOR2, NAV2, CSPG5, WBP2, ASB2, LAMP1, AGBL1, SLC25A24, APH1A, DCAF12, RGS6, ZRANB1, BMPR2, MLNR, FNDC1, ADCY9, MYOC, RPL35, SORCS2, NCOA1, ST8SIA2, RPL23, RASD1, PRMT8, SNX17, CHCHD2, C1orf159, CNN3, EIF2B3, USP6NL, TENM3, DLK1, ZNF609, RPL31, VWC2, BST1, NSDHL, HMBOX1, PCTP, GNPTAB, CD151, PLXNA2, SLC22A23, PLCD4, APC, MGST2, ADCYAP1R1, FOXRED2, RPS27, RAI2, CLVS1, TNN, RPL36, WFDC1, MYLK, SERPINB5, TBC1D4, RPL39, CHRNA4, ZNF385C, ZNRF2, MGAT3, B4GALT6, CELF2, BACE2, PPARG, AIFM3, ONECUT2, KHDRBS1, CSK, RASSF8, C3AR1, AADAC, SERINC5, SPINK4, TLCD1, CMAS, METTL5, BMP4, VPS53, TMEM116, MARK1, INHA, AFAP1L2, CDYL2, ABLIM1, FMOD, CYP51A1, HHIPL2, SPAG16, GLA, FGD3, CDHR2, USP25, CTSO, PPT1, KCNT2, MSN, PGP, KATNB1, LAMA3, RPL12, IMPA2, SLC8A3, ADGRD2, MGAT5, FDPS, PLBD1, SEMA3A, HIPK1, SLC25A22, PLCL1, BHLHE23, CFAP69, LETM2, RWDD3, PTPRK, PTER, TFPI2, SMOX, NPC2, PCYOX1, PLCL2, NME2, ARHGAP18, TBX2, ANKRD34B, WNT16, MAP2K6, ZNF608, FTH1, KLF12, UBXN2A, LMBRD2, ESRRB, ATP2C1, CAPN5, ID2, YBEY, GRAMD1B, SPTLC3, MANF, RPS11, LAMA5, LRRN3, RPL29, GALC, RC3H1, RELT, DRGX, SNCA, PI4KB, OAT, INTS9, RPS3A, PDE4D, KALRN, PSPH, SLC22A16, TUT4, LRTM2, N4BP3, FICD, UNC5D, MANSC4, RIN3, DDHD1, SLC24A4, SUCNR1, FGFBP2, TECPR2, ST6GAL1, LAMB3, HMGCS1, FGL2, SLC5A6, FOXN1, C17orf113, LRRC10, BCO2, TRAFD1, PAIP1, POMC, NOS2, SYNGR1, PSIP1, AQP9, SLC12A2, TDRP, LSS, APMAP, VCPIP1, CGA, SDF4, CAMSAP1, COX6A1, NCKIPSD, RPS17, CXCL12, TMEM200A, RAPGEF3, MYH15, C1orf115, DAB1, SMYD4, NANS, GARRE1, RPN1, RPS16, NDUFB2, MYOZ1, CDH19, HEY2, EEF1D, PLD5, PLXNA4, ANKRD50, PDIA3, LRRC4C, RCOR1, HMGCR, CETN2, GALNT10, SEMA3C, REPS2, SOAT1, POFUT2, NR2F1, SESN2, CNTN4, BCL11A, TENT5D, SYNM, FGGY, CISH, RPL37, ARSB, PARP8, RNF152, CHST2, HHLA2, RPL15, FGR, MAP7D2, ESR1, CALR, CSTB, BLVRA, RFLNA, HAPLN3, BLNK, SOS1, MAML2, CNTFR, LYPD1, BICRAL, SORL1, DHCR7, LPAR3, CSGALNACT2, GRIN2C, SLC25A29, NRG1, FGD6, PEMT, C8G, PRICKLE2, CDC42EP4, GREM1, UBN1, PFKFB2, NDUFAF8, AMD1, RPS2, MYO7A, GNS, GPC5, SAMD12, FAT4, DMGDH, HSD11B2, LBH, FAM174B, SLC25A30, RPL30, FAM53B, STC1, GPR37L1, GALNTL6, E4F1, SCG5, FOXL2, CYB5A, RORB, MFSD2B, HSD17B3, MIDEAS, KCNJ11, MAN2A1, CLSTN3, EPHA5, CHRM1, LOXL1, KCNB2, MCTP1, COL25A1, MTMR12, CRACD, SYNPO, FAM168A, ELK4, ACAT2, SORBS2, TET2, TRAF4, PAG1, FYB1, MTIF2, B4GALT1, SLC2A12, DLST, KCNMB4, TOB1, CHST7, CLTA, RBBP7, MSI1, GUCY2C, MRPL4, HTRA1, BCR, RPL35A, ASZ1, SKI, SMAD5, TMEM100, RTN1, RPLP1, CDH8, PIGH, CAB39L, KIF13B, DSG2, SNED1, RPL21, PCSK2, INF2, STMN3, ADIPOR2, SREBF2, SMARCA2, SIL1, RGS7, RAB11FIP4, CLMP, NXPH4, NFIA, DPP10, SCAP, RPL27A, ENTPD2, RNF19B, MOB3B, SHH, PCDH18, MVD, MRPS6, PLEKHH1, ENTREP1, LMNB1, CYP1B1, NAGPA, SCD, RPL9, ZNF503, PRIMA1, PARD6A, TNC, CNPY3, FDXR, EDC3, DYNLRB2, ELAVL4, CFAP96, KBTBD11, ADAMTS3, RPS15, ZFYVE9, CDH9, PTPN11, PTCH2, SPOCK3, CPA2, PTP4A2, HSPE1, ZNF423, TSHZ1, SLC45A3, OLFM1, SLC25A1, ARK2C, ADAM23, HSP90B1, GPC4, PFKL, PLCG1, BTBD3, CDS2, VCAN, NADK2, NCLN, APOBEC2, CCDC171, PPP1R12B, AMIGO1, KIAA1549L, RPL37A, CHST15, PCP4, LPL, METRNL, PLCH2, HSD17B10, EML1, TIMP3, ANKRD9, STOML1, YEATS4, GPSM1, ZNF513, MAGI1, PDIA4, THNSL2, CDON, RPL34, CFAP77, YDJC, MAP4K3, TPP1, ZNF462, NME4, STRA6, RELL2, HSD17B7, XPO6, FIBIN, DHH, SH3PXD2B, TEX12, MDGA2, LSAMP, NELL2, SPHKAP, CACYBP, UBAC1, ST8SIA1, PRKCB, STAR, HEXB, FUT9, SLC29A4, CTXN2, VAT1, SUFU, FAM217B, TCN2, TENM4, RASSF3, WNT2, IGFBP5, RAI14, CD38, NTM, SEC61A2, CANX, PDGFRL, CACNA1H, CAMKMT, TXNDC17, ADGRA2, CCNG1, STOM, NR1D2, RASGEF1C, ATP10A, KIF26B, GLI3, VPS13A, PKP2, CTSA, TNR, CYP11A1, RPS21, RPN2, CTDSPL, LNPEP, VRTN, MOSMO, GREB1L, IFT56, NOL4L, RAB3C, PDZD2, BMPR1B, NDUFAF5, DYNC1I1, LSM1, SRC, EIF3K, RPS14, ADA2, HS3ST3A1, ABCC5, FMNL2, EGFL6, AAK1, C1QTNF12, SEMA6A, TMC5, CMTM4, GCNT7, ADGRG2, TRIM14, RPLP2, RYR2, FSTL5, OBSL1, ATP8A1, GPR39, DAD1, TIMP4, SYT2, KCNJ8, SMTN, RPL6, PLCD1, SLC7A1, INSIG1, TYRP1, FCHSD2, SRPRA, SLC24A3, SREK1, ASB9, IKZF2, ZEB2, LRIG1, TGFBI, SYAP1, EPX, PDE5A, PGF, WDR31, GJA4, ABAT, VAV3, KCNG2, PLEKHA6, ITPKA, VSTM5, TTBK1, PLPP5, PTGES, IGFBP4, MBNL2
Column: 41467_2021_27800_MOESM7_ESM.xlsx-Supplementary_Data_4-Unnamed_3
Caption: signature genes for GCs that exhibited expression changes across the three stages (Supplementary Data **4**)  Supplementary Data 4

Genes (1316): CLIP1, GRIA2, ADAMTS4, ELOVL1, RGS4, FRMD6, ETV7, TSPAN9, LAG3, SLC6A19, GCH1, SLC12A5, HAS2, PDE3B, PPARA, LRGUK, VIPR2, NELL1, COL8A1, APLN, CADM2, IGSF9B, NR4A2, GSDMA, VSTM2L, RUNX2, KIAA0319L, PTPN20, TGFB1, QPCT, EFHD2, DPEP2, TNS2, RSPRY1, CDKL1, DNAAF9, DDC, SLC38A2, ME3, TGIF1, RBMS3, TNFAIP3, ANXA13, HACD1, CACUL1, ARHGAP6, VIPR1, PAPSS2, LRP1B, MMP1, CLEC3A, THSD7B, OTULIN, SGCA, SLC67A1, PAK5, CCDC148, APBB1IP, CAP2, HSPB3, PTGDR, EPHA2, LMO4, HNRNPLL, CRKL, GPR156, OASL, BANK1, CD276, IRF8, GABRB2, GGACT, TWIST1, DUSP5, NAV3, PCDH8, TIPARP, COL9A1, PROK2, BACH1, ADCY6, CAMK2N2, GEM, MAOA, PRRG1, TBR1, KLF13, ENGASE, CEBPB, PNPLA4, VSTM4, SLC66A2, MRTFA, VGLL3, KIF1A, CAMK2N1, TAFA2, ZDHHC8, ADAM8, MEX3A, ALOX5, BCAP29, TAF1A, TAFA5, GNAT3, EGR2, TIAM2, MYL2, FGFR4, TP53BP2, CACNG3, FAM107B, OXR1, ATL1, GABARAPL1, GDAP1, SPOCK2, CCKBR, RASSF9, MKX, SERPINF1, CHRD, CD83, TNFRSF11A, GABRG2, NMU, MAFK, BMP7, CBFB, CCNL2, RGS1, MTMR11, OIT3, LRP2, MST1R, SH2D1A, NQO2, IRAG1, MAST3, ABCB1, FRZB, MANEAL, FMN1, SPATA18, ZDHHC14, IFI30, TEKT5, KAZN, KATNAL1, LMNA, C1S, ACTR3, DUSP1, PLCB1, CALHM6, PLIN2, SLC23A3, CXCR4, EVC2, PMP22, ARX, PRRG4, NETO2, SNTG1, CHRNA6, GLS, GATM, CEL, KLHL31, APCDD1, SCN4B, MICAL2, SQSTM1, ASB16, TNMD, ACOT7, RGS7BP, CTNNA3, TRAPPC5, ACVR2B, NSMF, GRP, THEMIS2, TMEM37, GK5, TTPA, SVOP, ASPHD2, ALCAM, PHLDA2, RAD9B, SOWAHC, NR1H3, CCDC122, RAPGEFL1, PGM1, FAP, C11orf52, FRMPD4, NLRX1, KLHL14, ZYG11A, PLAAT1, ZNF395, P3H3, NTNG2, ANO3, LASP1, ARID5A, EPS15L1, PTGS2, P4HA2, ROBO2, GCK, ADAMTSL1, EVC, UBP1, VOPP1, ALPL, ANKRD1, GNB3, LRP11, ORMDL1, RASAL1, CHRDL2, TRIB1, ISM1, IP6K2, BHLHE22, MITD1, SLC16A12, HSPG2, PDE1A, RAMP2, FAXC, PXDN, VIP, EPB41, TPPP3, INSYN2B, STAT3, SOX21, TGM4, PCDH17, MSANTD1, PRPS2, SCG2, MAPK8IP1, WNK2, TLR7, SNCG, CRLF2, NSG1, KCNJ2, MMP9, BRINP1, NLGN3, IFT27, IPO7, NME8, PLPPR5, USP45, FAM241A, PEAK1, TMEM140, COL6A3, SLC6A17, PCYOX1L, GPRC5B, NECAB2, MSX2, EFEMP1, DOC2B, ATF3, RAB3GAP1, SH3BP5, CFD, LRRC49, EDNRB, TFEC, DUSP8, MOGAT1, EGR4, PIM1, MSX1, TCIM, TSPAN15, TSPAN6, IFT140, NAAA, PLXDC2, APOA4, UGT1A1, GLP1R, SMS, DEXI, WDR45B, RNASEL, ITPR2, ZNF521, ZYX, ITGA6, CORIN, TMEM204, ANGPTL4, ETV1, KCNK13, CNN1, ANXA1, EEF1A2, GRIA4, CAPN2, IL1RAP, NLRC5, BAIAP2, CDC40, TMEM255A, DTX4, MPZL1, TLR3, TMEM61, SOX9, DDIT4, TOX, PRKD1, ASB12, NFIL3, FGL1, FLNB, RGS20, NID1, TSPAN5, SNAP25, GRPEL2, KIF9, UPP1, RFESD, SIAH3, NPL, RASGEF1B, PCYT2, FRMD3, HIC1, SBSPON, CASP10, PGM3, NR4A3, TRPC6, GABRA2, SLC26A3, BNIP3L, TEAD3, NPR2, KIF27, OLFML3, ARL4C, PHYHIPL, F8, DYNC2LI1, ROBO1, CNTNAP5, TMEM254, ACVR1B, IRAG2, GNAI2, BANP, KCNQ5, CCN1, TSPAN10, PDLIM7, RHOQ, BOLA1, LTBP1, ABCA1, CDO1, PEX11A, DRAXIN, ARHGEF6, TRPV2, ANO5, LGALS3, TMEM164, SLC17A9, SOD3, SH2D3C, UCK1, MYO3B, ESM1, ANGPTL2, CHD5, CNKSR2, KLF5, NINJ1, DOCK2, THY1, SERPINB1, RSPH9, PER2, PISD, NR4A1, PLLP, F3, MYO1D, ZFAND2A, RPL3L, PACSIN2, SLC13A3, PRKAG2, CALM1, RUSC2, EPS8L3, XRCC5, JAM3, KLF6, CRLF1, UAP1L1, GPT2, MORN4, RSPO2, SSX2IP, MT3, VTN, PDC, MPP3, PTPRO, RGS13, PLCG2, JPH3, NDST3, PDE6G, ADA, ZC3H12A, YPEL4, CALML4, ZAR1, NR2F2, ERC2, DESI2, ODC1, MAN1C1, ASPA, PELI2, VAPA, S100A4, DOT1L, RASSF5, SAT1, PEBP4, RIMS2, PCOLCE2, CIDEA, GLIS1, BGLAP, ACSL3, MTURN, AZIN1, KLF10, MINDY4, ARL11, FXYD6, PTPRN, PPARGC1A, F2RL3, GLIPR2, METTL6, LRIG3, SUSD4, GJB1, USP49, CYTIP, GRIN2A, MYH9, NMRAL1, SFT2D3, ANKLE2, LRP8, TMEM132B, AKAP6, BLOC1S6, VCL, MAFA, DCN, GRHL3, CRYBA4, DOK3, FLT4, ARHGAP28, SHROOM4, NUAK1, CBX7, TMEM26, SLC9A7, USP53, HEPH, LRRC8A, MRI1, C6orf132, ZNF469, NAV1, TRADD, CEBPD, GABRR2, MGAT4D, PUDP, NTNG1, KMT5C, PAQR7, PDE1C, DNAI3, NT5C1A, NPM3, MMP13, ZFP36L2, INPP5E, HTR1F, PCDH10, HCK, IL19, TFPI, FAM89A, LAPTM4A, FLRT2, DPP6, MOCOS, IFITM5, PCDHAC1, ABCG4, HSBP1L1, HGF, PARVG, ACSL5, TMEM196, MREG, IL18R1, PRR5, PPM1A, ERBB2, GFRA3, CNTNAP1, USH2A, LYPLA1, STS, KLF11, VDAC1, MYD88, PXDC1, JUP, PPP2R2B, HTR1A, NOTUM, PUS10, CTTNBP2, CH25H, DUSP6, RASGEF1A, ABCA12, TRPC4, THBS1, RNFT1, IL33R, IGFBP1, NUDT15, GABRA4, S100A6, ATXN7L1, SEMA6C, RNF11, RAB15, ADGRL2, CACNA2D1, SYT1, SPIDR, ME1, GPR161, DUSP10, B3GAT2, RARA, IQCH, CHAC1, RARG, SNPH, ALDH1L2, RASSF1, AFF3, TCEA3, IFNAR1, UST, MCU, ADAP2, COL12A1, PPM1K, NHS, CYBRD1, TERT, RIMBP2, DACH1, TPPP2, FER, SNTB1, EHD2, CHST13, RGS16, LRRC61, GCGR, ARPP21, NTS, HVCN1, LRRN2, USP12, TOM1L1, PHF11, CAMK2B, MAP3K12, SLC38A1, CALCRL, ODF1, GABRA1, TMC6, LONRF3, CWH43, TCIRG1, ATP13A2, TMEM233, SLC32A1, ZZEF1, ILK, PHEX, ASB5, HIPK3, CALHM2, RRAS2, CTBP1, ATP6V0A1, HSPB1, CHST3, PPP1R1C, EML6, B3GNT9, SACK1H, TNIP2, HMOX1, STK38L, RAB31, MYL3, KCNH7, MYL9, CACNG4, RAB39A, SORCS1, SPON1, DNAH8, TIPE3, RHOF, NDST4, CHPT1, FLVCR2, ANXA7, SLC34A2, CSF1, TENM2, ARHGAP10, NPTXR, XIRP1, DRAM1, CA4, LSMEM1, PGS1, SLC25A25, FAS, DPYSL2, LVRN, CLIC3, TRPM7, NPB, RSAD2, MCOLN3, XPR1, CABLES2, PMM1, TAX1BP3, NEK10, PARD6B, CD36, AIDA, PLXNA1, CYP4V2, FAM107A, DLC1, NEURL1, LIMS2, METTL8, ANKRD13D, DENND2C, RB1CC1, DCLK3, S100A10, MARCHF1, RAB7B, CSGALNACT1, BCO1, ELMO1, CCDC50, HELZ2, SLC60A1, FHL3, LYVE1, CASTOR1, BATF, RHBG, TCP11L1, LARP6, CSRNP3, MBL2, FKBP1B, FBXO32, PITPNM3, ADAMTS12, S100A11, NXPE3, SLC6A6, SLC16A2, LIMA1, PRR7, RBPMS, DECR1, TRPS1, ASB1, CATSPER2, FRY, POGLUT3, SLITRK4, ASPNAT, GHRL, CERK, TUFT1, NCS1, DRAM2, ADRA1B, DCDC2, ANO8, CFAP418, TBC1D8B, ITPRID2, HPGD, SLC30A10, NIBAN2, ENPP2, ZBTB1, HERC1, ITGB7, TAMALIN, CHKA, SYNPR, PCSK1, TAGLN, EMP2, CLDN3, TMEM154, KCTD4, LPAR5, NRP1, LHX9, SLC6A9, OMG, ACBD7, NSG2, ZBTB16, RAB30, ACTA2, RLBP1, GNAZ, FN1, PHACTR2, ABCB11, ADGRL3, ACSS2, CLIC2, ATP10D, PTPRZ1, FGF18, SLC34A1, SYTL3, SFXN1, BDNF, KCNN3, RASEF, RDH10, SNCB, CAV1, MORN2, L3MBTL3, PRSS35, TNFRSF6B, ARRDC2, RAP1GAP2, CAVIN1, TXNIP, IL17RA, NRBP2, ADAMTS1, TWF1, BNIP3, MYOD1, CA5B, KLHL25, FBXO2, CAMK1, MYO1E, YIPF6, DPYSL3, GADD45B, TMEM51, CNOT12, CEP126, VMP1, MMP2, MYO1C, RFTN1, HPGDS, STK32A, RGS10, CREB5, KANK3, ADGRA1, TNNC1, ANXA2, CAPN8, RGS2, FAM13C, SLC13A5, TAGLN3, NALCN, CA6, HEATR5A, TMT1A, ENDOD1, PHYKPL, ENOX1, SUCLG1, CCK, CALU, STK17B, ADTRP, SHISA5, HBEGF, JAKMIP3, GFRA1, MAP3K6, SLC49A3, GADD45G, CA13, HIVEP3, PPP1R16B, RELN, SLCO2A1, MYC, NCKAP1, CAPN10, CNP, ACSL4, AMPH, SLC4A10, RBM11, PLA2G4A, TAGLN2, OSER1, BAAT, ARPC1B, RAB40B, ABCB6, RARRES2, WFDC2, FOSB, SLC38A4, F2R, PDGFRB, CCNY, ATP10B, ASCL3, HTR2A, APOD, FUBP1, MN1, AKAP12, EDN1, PID1, LMOD1, PCDH7, PALM, SP1, BCL2, CNIH3, ADRB1, MLLT6, LNX2, PTAFR, NRXN3, ELMO3, P2RY4, SFRP4, LIPA, ITGB6, DEGS2, DNAJB4, ACOT9, EGR1, CACNA1E, OSBPL10, TMEM240, VIL1, FNDC5, ARC, CDH10, ISL1, DLGAP3, ACTG1, SYTL5, GHDC, TRIM9, RASGRP1, SERPINC1, RP2, SLITRK6, MAP3K14, ANKRD29, IDH1, ARID5B, ZNFX1, GNAT2, SYN3, PAPLN, NFATC1, SYNPO2L, FUT7, ZDHHC3, BCORL1, TMEM117, VDR, EDA2R, UNC93B1, CBARP, ATP2B1, EAF2, EGFLAM, MARCHF3, COMTD1, MTNR1B, POSTN, FGFR2, PDXK, TMEM179, SAMD4A, EGLN3, DNMBP, CALCB, IL1R2, SPRED1, CHGB, PDE8A, IFRD1, FAM237A, SHISAL1, CD44, IQGAP1, CAP1, MIDN, ACHE, NPY, KLHDC8B, FAM124B, MATN3, TRAF6, PLSCR1, RBFOX3, GPR50, GLRX, REL, PFKP, RBMS1, ITGAV, VSIG1, PIK3C2B, ALDH3A2, CSRNP1, TMX1, LRTM1, PRSS23, CACNG5, SAP130, PROX1, CAPN11, NRIP3, FBLIM1, LCP1, SLC16A6, SPNS3, ARHGEF3, FGF19, UGGT1, CBFA2T2, SH3BP2, IL6R, LXN, CERCAM, SLC6A4, SHISA4, IDNK, TEKT4, CDK14, RGS17, RHOU, IL6, M1AP, TNFRSF1A, PRSS12, FLT1, PDCL2, ZC3H12C, ZEB1, SANBR, CD247, METTL24, RHOBTB1, NFKB1, ERRFI1, MACC1, TLL2, SERPINB6, FBXW7, ATP8B2, CMTM8, DRC3, ERBB3, KCTD8, SRXN1, ARMC10, SYNE3, IFIH1, ADCYAP1, MDM4, ETS2, SENP8, SERPINB10, GOLM1, PEX11G, CLDN10, SPON2, FLOT2, DLEC1, NRSN1, SLC2A6, ARHGAP45, NEXN, SLC35A5, SYCE3, CRHBP, CYTL1, TTPAL, PCGF2, TESMIN, CA2, MYO1B, PLS1, ISYNA1, GRK4, RAD21L1, COL2A1, TCF15, ELF1, DRD2, CFAP58, TNFAIP6, GTF2A1L, STK32C, RAB36, NUDT13, TMEM45A, MAP3K8, RASL11B, ST6GALNAC5, RNF150, POU2AF1, DLGAP2, BPGM, NHERF4, ZFHX4, CD99, GP9, SH2D5, MATN2, CAV2, EHD4, FAM177A1, ADAM22, SLC30A9, NFKBIE, C16orf89, PLEKHG5, NDRG4, CRHR2, DGKB, FOXO3, TCF7, APCDD1L, SH3BGRL, STING1, MAFF, CMPK2, TIMP2, DLX2, CSDC2, VRK2, NFASC, MSRB1, EMP1, RND1, DISP1, IRF1, TRPM2, ACOT13, AKT1, NKIRAS2, KIF5A, KANSL1L, C7, SLC22A3, PTRHD1, SV2C, MMP16, TSSK3, STAT1, MAN1B1, ADORA2B, MC1R, SLC16A3, SYDE2, MASP2, USP36, DBN1, JARID2, SLCO4A1, PRLH, COXFA4L3, HARBI1, SLC46A2, PCDH15, GPR137B, SLC24A2, SEPTIN10, DDR2, OSTN, AANAT, GABRR1, EPHA7, WDR86, TCERG1L, RNF182, SLC25A43, MYOZ2, ZDHHC6, SLC30A4, LAMB2, SLC47A2, SLA, PCBP4, SUSD3, PLPP2, BATF3, MYCN, C1orf216, MCUB, DZIP1, ARHGEF9, RIPOR1, CHST1, AEBP1, ARSJ, FOSL2, IRF4, ACTB, THSD4, GIPC2, CELSR2, TP63, GFRA2, DGKA, DMRT1, SLC5A12, HEBP1, FBXO16, LONRF2, EMILIN2, SORCS3, F2RL1, AEBP2, CACNA2D3, PIM3, ADAMTS2, KIF26A, CCR7, CAMK1D, AUH, RGS14, LAMP5, ACER2, SIPA1L2, DUSP21, CFAP97D1, SLC46A3, SLC25A10, CDKN2B, F2RL2, RHOB, UNC5B, DUSP7, TGFBR2, NHSL1, CAMK1G, ST6GALNAC4, CAST, CETP, SST, PLEKHH2, FSHR, DEPDC7, KCTD20, GPNMB, PLA2R1, PRDM1, CSF3, CRISPLD1, GINM1, MID1, CITED2, SDC1, CD40, DRC10, NRROS, ANGPT1, GPR162, WASF3, DIRAS1, NR0B2, CHODL, TMEFF2, MKNK2, KRT23, SPRY2, RNF128, HLX, SEZ6L, ABCG1, NFKBIZ, C1orf21, RNH1, FHOD3, HIVEP1, SLC1A2, LGI3, P2RY1, RAB43, TAPBPL, MAPDA, NEK7, FMNL3, NIPAL4, SLC17A6, PLIN1, MAPK12, LRIF1, ABCC4, IRF7, BCL6, FUT4, MAP3K5, PTPRS, BFSP1, SDC3, LRRTM3, EAF1, FRRS1, NAB2, DRD4, CNTN3, ANKRD10, WASF1, PASK, LDHA, ATG9B, AMZ1, RGS9, SLC44A3, ACAD9, EGR3, MOXD1, NUBPL, BAALC, KIF5C, UBALD1, TPD52L1, MYO7B, CNN2, SOCS3, REM1, RAC1, MAPK6, EPHB3, GAS2L1, ALDH1A3, IKBKE, CERS6, GDF9, ESYT1, FAM43B, CD109, GCM1
Column: 41467_2021_27800_MOESM7_ESM.xlsx-Supplementary_Data_4-Unnamed_5
Caption: signature genes for GCs that exhibited expression changes across the three stages (Supplementary Data **4**)  Supplementary Data 4

Paper: PMC8748434 (part 1 of 2)
